Paper: PMC8568909
Gene lists read by software from the paper's tables and supplementary files (Rummagene). Names were converted to human gene symbols, whatever the organism studied; row order is not kept.

Column: 42003_2021_2764_MOESM4_ESM.xlsx-Supp-Data-6-Unnamed_13
Caption: The distribution of hair colour categories is similar across all provinces sampled (Fig. **1**)  Supplementary Data
Genes (10): DPEP1, FANCA, HERC2, IRF4, KITLG, MC1R, SLC24A4, SLC45A2, SPATA33, TPCN2

Column: 42003_2021_2764_MOESM4_ESM.xlsx-Supp-Data-7-overlapped_gene
Caption: The distribution of hair colour categories is similar across all provinces sampled (Fig. **1**)  Supplementary Data
Genes (10): DEF8, FANCA, HERC2, IRF4, MC1R, SLC45A2, SPATA33, TCF25, TPCN2, TUBB3

Column: 42003_2021_2764_MOESM4_ESM.xlsx-Supp-Data-9-overlapped_gene
Caption: The distribution of hair colour categories is similar across all provinces sampled (Fig. **1**)  Supplementary Data
Genes (5): FANCA, MC1R, SPIRE2, TCF25, TUBB3

Column: 42003_2021_Article_2764.nxml--Gene_methylation_annotation
Genes (6): CDK10, DPEP1, HERC2, OCA2, SLC24A4, SLC45A2
